Paper: PMC12317381 (part 3 of 5)
Gene lists read by software from the paper's tables and supplementary files (Rummagene). Names were converted to human gene symbols, whatever the organism studied; row order is not kept.

Column: CAS-116-2317-s002.xlsx-Table_S1_Gene_Effect-Unnamed_22
Genes (927): AAMP AARS1 ABCB7 ABCE1 ABT1 ACLY ACTL6A ACTR10 ACTR1A ACTR2 AFG2B AFG3L2 AIFM1 AIRIM AK6 ALDOA ALG1 ALG14 ALG2 ALYREF ANAPC1 ANAPC10 ANAPC11 ANKLE2 AQR ARCN1 ARFRP1 ARIH1 ARL2 ARMC7 ARPC4 ATL2 ATP1A1 ATP2A2 ATP2C1 ATP5F1A ATP5F1B ATP5F1C ATP5F1D ATP5MF ATP5PB ATP6V0C ATP6V0D1 ATP6V1A ATP6V1B2 ATP6V1C1 ATP6V1E1 ATP6V1F ATR AURKB BANF1 BAP1 BCAS2 BCL2L1 BIRC5 BMS1 BOP1 BRD4 BRF1 BRF2 BRIX1 BUB1B BUB3 BUD23 BUD31 BYSL C19orf53 CACTIN CAPZB CARS1 CCNA2 CCNB1 CCND1 CCNH CCNK CCT2 CCT3 CCT4 CCT5 CCT6A CCT7 CCT8 CDAN1 CDC123 CDC16 CDC20 CDC23 CDC27 CDC42 CDC45 CDC5L CDC6 CDC7 CDCA8 CDIN1 CDIPT CDK1 CDK4 CDK7 CDK9 CDT1 CENATAC CENPA CENPK CENPN CENPW CFAP20 CFL1 CHAF1B CHCHD4 CHD4 CHEK1 CHERP CHMP2A CHMP4B CHMP6 CHORDC1 CIAO1 CIAO2B CIAO3 CINP CKAP5 CLNS1A CLP1 CNOT3 CNPY2 COG3 COPA COPB1 COPB2 COPE COPG1 COPS2 COPS4 COPS5 COPS6 CPD CPSF1 CPSF2 CPSF3 CPSF4 CRCP CRNKL1 CSE1L CSTF1 CTCF CTDP1 CTNNBL1 CTR9 CTU2 CWC22 DAD1 DARS1 DBF4 DBR1 DCLRE1B DCTN5 DCTN6 DDB1 DDOST DDX10 DDX18 DDX20 DDX21 DDX23 DDX27 DDX41 DDX42 DDX47 DDX49 DDX54 DDX55 DDX56 DDX59 DDX6 DHDDS DHPS DHX15 DHX16 DHX33 DHX37 DHX8 DHX9 DIMT1 DKC1 DMAP1 DNAJA3 DNAJC17 DNLZ DNM1L DONSON DPAGT1 DPH3 DR1 DTL DTYMK DUT DYNC1H1 DYNC1I2 DYNLRB1 ECD ECT2 EEF1A1 EEF2 EEFSEC EFTUD2 EIF1 EIF1AD EIF1AX EIF2B2 EIF2B3 EIF2B4 EIF2B5 EIF2S1 EIF2S2 EIF2S3 EIF3A EIF3B EIF3D EIF3E EIF3F EIF3G EIF3H EIF3I EIF3M EIF4A1 EIF4A3 EIF4E EIF5 EIF5A EIF6 ELAC2 ELL ELOB ELOC ELP1 ELP3 ELP5 ELP6 EPRS1 ERCC3 ERH ESPL1 ETF1 EWSR1 EXOSC2 EXOSC4 EXOSC6 EXOSC7 EXOSC8 FARSB FAU FBL FCF1 FDXR FECH FEN1 FIP1L1 FLI1 FNBP4 FNTA FNTB FTSJ3 FURIN FXN GAPDH GARS1 GEMIN4 GEMIN5 GEMIN6 GET3 GFER GGPS1 GINS1 GINS2 GINS4 GNB1L GNL2 GNL3 GPN1 GPN2 GPS1 GPX4 GRB2 GRPEL1 GRWD1 GSPT1 GTF2A2 GTF2B GTF2E1 GTF2E2 GTF2H3 GTF3C5 GTPBP4 GUK1 H2AC15 H2BC11 H2BC15 H3-3A HARS1 HAUS1 HAUS5 HAUS7 HCFC1 HEATR1 HINFP HJURP HNRNPC HNRNPK HSCB HSP90B1 HSPA8 HSPA9 HSPD1 HSPE1 HYOU1 HYPK IARS1 IGF1R IK ILF2 ILF3 IMP3 IMP4 INO80 INTS11 INTS3 INTS4 INTS9 IPO11 IPO13 IRS2 ISCU ISY1 KANSL1 KANSL2 KARS1 KAT8 KBTBD2 KIF11 KIF23 KIF4A KIN KPNB1 KRI1 KRR1 LARS1 LAS1L LETM1 LIG1 LONP1 LRR1 LSG1 LSM2 LSM3 LSM4 LSM5 LSM7 LSM8 LTO1 LUC7L3 LYRM4 MAD2L1 MAD2L2 MAGOH MAK16 MARS1 MASTL MAX MCM2 MCM3AP MCM4 MCM5 MCM7 MDN1 MED11 MED14 MED20 MED30 MED6 METTL14 METTL16 METTL3 MFAP1 MICOS10 MIOS MIS12 MMS19 MMS22L MOCS3 MPHOSPH10 MRPL45 MRPS14 MRPS5 MT1E MTBP MTOR MTREX MYC NAA15 NAA50 NACA NAPA NAPG NARS1 NAT10 NCAPD2 NCAPG NCBP1 NCBP2 NDE1 NDOR1 NEDD1 NEDD8 NELFB NELFCD NFS1 NHP2 NIFK NIP7 NLE1 NMD3 NMT1 NOB1 NOC4L NOL10 NOL6 NOL9 NOP10 NOP16 NOP2 NOP56 NOP58 NOP9 NPLOC4 NPM1 NRAS NRBP1 NRF1 NSA2 NSF NSMCE1 NSMCE3 NUBP1 NUBP2 NUDT21 NUF2 NUP214 NUP43 NUP85 NUP88 NUP93 NUS1 NUTF2 NVL OGT OIP5 ORC4 ORC6 OSGEP OSTC PABPN1 PAFAH1B1 PAK1IP1 PAM16 PCBP1 PCID2 PCNA PCYT1A PDCD2 PDCD6IP PDPK1 PDRG1 PFDN2 PFDN5 PFDN6 PGK1 PGS1 PHB1 PHB2 PHF5A PIK3CA PKM PLK1 PLK4 PLRG1 PMPCA PMPCB PNO1 PNPT1 POLA2 POLD1 POLD2 POLD3 POLE POLE2 POLR1B POLR1C POLR1F POLR2B POLR2C POLR2D POLR2F POLR2G POLR2H POLR2I POLR2L POLR3A POLR3B POLR3C POLR3H POP1 POP4 POP5 PPA1 PPA2 PPIH PPIL1 PPIL2 PPP1R11 PPP1R7 PPP1R8 PPP2CA PPP4C PPWD1 PRC1 PRELID1 PRELID3B PRIM1 PRMT1 PRPF19 PRPF31 PRPF38A PRPF38B PRPF6 PRPF8 PSMA1 PSMA2 PSMA3 PSMA4 PSMA5 PSMA6 PSMA7 PSMB1 PSMB2 PSMB3 PSMB4 PSMB5 PSMB6 PSMC2 PSMC3 PSMC5 PSMC6 PSMD11 PSMD12 PSMD14 PSMD2 PSMD3 PSMD4 PSMD6 PSMD7 PSMG3 PSMG4 PSTK PUF60 PWP2 PYROXD1 QARS1 RABGGTA RABGGTB RACGAP1 RACK1 RAD1 RAD17 RAD21 RAD51 RAD51C RAD9A RAE1 RAN RANGAP1 RARS2 RBBP4 RBBP5 RBM14 RBM17 RBM22 RBM25 RBM39 RBM8A RBMX RCC1 RCL1 RFC2 RFC3 RFC4 RFC5 RHEB RINT1 RIOK1 RIOK2 RMI1 RMP64 RNGTT RNMT RNPC3 ROMO1 RPA1 RPA2 RPA3 RPAP1 RPF2 RPL10A RPL11 RPL12 RPL13 RPL13A RPL14 RPL15 RPL17 RPL18 RPL18A RPL19 RPL21 RPL23 RPL23A RPL24 RPL26 RPL27 RPL27A RPL3 RPL30 RPL31 RPL32 RPL35 RPL35A RPL36 RPL36A RPL37 RPL37A RPL38 RPL4 RPL5 RPL6 RPL7 RPL7A RPL7L1 RPL8 RPL9 RPLP0 RPLP2 RPP14 RPP21 RPP38 RPS11 RPS12 RPS13 RPS14 RPS15 RPS15A RPS16 RPS17 RPS18 RPS19 RPS2 RPS20 RPS21 RPS23 RPS24 RPS25 RPS27A RPS28 RPS29 RPS3 RPS3A RPS4X RPS5 RPS6 RPS7 RPS8 RPS9 RPSA RPTOR RRM1 RRM2 RRN3 RRP12 RRP9 RRS1 RSL1D1 RSL24D1 RTCB RTF2 RUVBL1 RUVBL2 SACM1L SAE1 SAP30BP SARS1 SART3 SASS6 SBNO1 SCAP SCFD1 SDAD1 SDE2 SEC13 SEC61A1 SEH1L SEM1 SENP6 SEPHS2 SEPSECS SF1 SF3A1 SF3A2 SF3A3 SF3B1 SF3B2 SF3B3 SF3B4 SF3B5 SF3B6 SFPQ SIN3A SKIC8 SKP1 SLC35B1 SLU7 SMARCB1 SMC1A SMC2 SMC3 SMC4 SMC5 SMC6 SMU1 SNAPC1 SNAPC2 SNAPC3 SNAPC4 SNAPC5 SNF8 SNRNP200 SNRNP25 SNRNP35 SNRNP40 SNRPA1 SNRPB SNRPD1 SNRPD2 SNRPD3 SNRPE SNRPF SNRPG SNU13 SNUPN SNW1 SOD1 SOD2 SPC24 SPCS3 SPDL1 SPOUT1 SRBD1 SRP19 SRP54 SRP72 SRSF1 SRSF11 SRSF2 SRSF3 SRSF7 SS18L2 SSRP1 SSU72 STX5 SUPT16H SUPT5H SUPT6H SYS1 TAF1B TAF1C TAF6 TAMM41 TANGO6 TARS1 TBCA TBCB TBCD TBL3 TCP1 TELO2 TEX10 TFIP11 THG1L THOC1 THOC2 THOC3 THOC7 TICRR TIMELESS TIMM10 TIMM13 TIMM22 TIMM9 TINF2 TM9SF3 TMED10 TMED2 TNPO3 TOMM22 TOMM40 TONSL TOP1 TOP2A TOP3A TOPBP1 TP53RK TPT1 TPX2 TRAPPC1 TRAPPC11 TRAPPC3 TRAPPC8 TRIAP1 TRIM37 TRIM8 TRMT112 TRMT5 TRMT6 TRNT1 TRRAP TSLIG1 TSR1 TSR2 TTC1 TTC27 TTC4 TTF2 TTI1 TUBA1B TUBB TUBD1 TUBE1 TUBG1 TUBGCP4 TUBGCP5 TUT1 TXN TXNL4A TXNL4B TXNRD1 U2AF1 U2AF2 U2SURP UBA1 UBA2 UBA52 UBE2I UBE2L3 UBE2M UBE2N UBL5 UBTF UFD1 UPF1 UPF2 URB2 URI1 URM1 UROD USP14 USP39 USP5 UTP15 UTP18 UTP20 UTP23 UTP25 UTP4 UTP6 VARS1 VCP VIRMA VMP1 VPS25 VPS28 VPS52 VPS53 WARS1 WBP11 WDHD1 WDR1 WDR12 WDR18 WDR3 WDR33 WDR36 WDR43 WDR46 WDR5 WDR55 WDR70 WDR74 WDR75 WDR77 WDR82 WEE1 XAB2 XPO1 XRCC2 XRCC5 XRCC6 XRN2 YARS1 YARS2 YBX1 YJU2 YKT6 ZBTB11 ZBTB35 ZC3H18 ZEB2 ZMAT2 ZNHIT2 ZPR1

Column: CAS-116-2317-s002.xlsx-Table_S1_Gene_Effect-Unnamed_24
Genes (876): AAMP AARS1 ABCB7 ABCE1 ABT1 ACIN1 ACTL6A ACTR10 ACTR1A ACTR6 AFG2B AFG3L2 AIRIM AK6 ALDOA ALG11 ALG2 ALYREF ANAPC1 ANAPC10 ANAPC11 ANAPC2 ANAPC4 ANAPC5 ANKLE2 AQR ARCN1 ARIH1 ARL2 ARMC7 ATP2A2 ATP5F1B ATP5MF ATP6AP1 ATP6V0C ATP6V0D1 ATP6V1A ATP6V1B2 ATP6V1C1 ATP6V1E1 ATP6V1F ATR AURKB BANF1 BANP BCL2L1 BIRC5 BPTF BRF1 BRF2 BRIX1 BUB1B BUB3 BUD13 BUD23 BUD31 BYSL C19orf53 CARS1 CCDC86 CCNA2 CCNB1 CCND1 CCNH CCNK CCT2 CCT3 CCT4 CCT5 CCT6A CCT7 CCT8 CDC123 CDC16 CDC20 CDC23 CDC27 CDC42 CDC45 CDC5L CDC6 CDC7 CDC73 CDCA8 CDK1 CDK4 CDK7 CDK9 CDT1 CEBPZ CENATAC CENPA CENPC CENPM CENPN CENPW CFAP298 CHAF1A CHAF1B CHCHD4 CHD4 CHEK1 CHMP2A CHMP4B CHMP6 CIAO1 CIAO2B CIAO3 CINP CKAP5 CLNS1A CLP1 CLTC CNOT1 CNOT3 COA5 COPA COPB1 COPB2 COPE COPS2 COPS5 COPZ1 CPSF2 CPSF3 CRNKL1 CSE1L CSNK2B CSTF1 CSTF3 CTCF CTDP1 CWC22 DAD1 DARS1 DBF4 DBR1 DCTN6 DDB1 DDX10 DDX18 DDX20 DDX23 DDX24 DDX41 DDX42 DDX46 DDX47 DDX51 DDX54 DDX55 DDX56 DDX59 DENR DHDDS DHX15 DHX16 DHX33 DHX37 DHX8 DHX9 DIMT1 DKC1 DNAJC17 DNAJC9 DNM2 DONSON DR1 DTL DTYMK DUT DYNC1H1 DYNC1I2 DYNLRB1 ECD EEF2 EFL1 EFTUD2 EIF2B2 EIF2B3 EIF2B4 EIF2B5 EIF2S1 EIF2S2 EIF2S3 EIF3A EIF3B EIF3D EIF3E EIF3G EIF3H EIF3I EIF3M EIF4A1 EIF4A3 EIF4E EIF4G1 EIF5 EIF5A EIF6 ELAC2 ELL ELOB ELOC ELP6 EP400 EPRS1 ERCC2 ERCC3 ERH ESPL1 ESS2 ETF1 EWSR1 EXOSC2 EXOSC3 EXOSC6 EXOSC7 EXOSC8 EXOSC9 FARSA FARSB FAU FBL FBXO5 FCF1 FEN1 FIP1L1 FTSJ3 GAPDH GARS1 GEMIN5 GEMIN6 GGPS1 GGTLC2 GINS1 GINS2 GINS3 GMPPB GMPS GNL3 GPKOW GPN1 GPN2 GPS1 GRB2 GRPEL1 GSPT1 GTF2A2 GTF2B GTF2E2 GTF2F2 GTF2H1 GTF2H3 GTF3A GTPBP4 GUK1 H2AC15 H2BC11 H2BC4 H2BC5 H2BC6 H2BC9 H3-3A HARS1 HAUS1 HAUS3 HAUS4 HAUS5 HAUS6 HCFC1 HEATR1 HINFP HMGCR HMGCS1 HNRNPK HNRNPL HNRNPU HSPA8 HSPA9 HSPD1 HSPE1 HUS1 HYOU1 IARS1 IARS2 IFITM3 IGBP1 IK ILF3 IMP3 IMP4 INO80 INTS11 INTS2 INTS3 INTS9 IPO11 IPO13 ISCU ISG20L2 ISY1 KANSL2 KANSL3 KARS1 KAT8 KIF11 KIF23 KIN KNL1 KPNB1 KRI1 KRR1 LARS1 LAS1L LONP1 LRR1 LRRC37A2 LSM2 LSM3 LSM4 LSM5 LSM7 LSM8 LTO1 LTV1 LUC7L3 LYRM4 MAD2L1 MAD2L2 MAK16 MARS1 MARS2 MASTL MAT2A MAX MCL1 MCM2 MCM3 MCM3AP MCM5 MCM6 MCM7 MDN1 MED11 MED14 MED17 MED20 MED22 MED27 MED28 MED30 MED31 MED4 MED6 MED8 MEPCE METAP1 METTL16 MFAP1 MIS12 MIS18BP1 MMS22L MOCS3 MRPL21 MRPL3 MRPL36 MRPL38 MRPL39 MRPL4 MRPL45 MRPL48 MRPS11 MRPS21 MRPS23 MTBP MTOR MTREX MVD MYC MZT1 NAA10 NAA15 NAA50 NAE1 NAPA NAPG NARS1 NAT10 NCAPD2 NCAPG NCAPG2 NCAPH NCBP1 NCBP2 NDC80 NEDD1 NEDD8 NELFB NFS1 NFYC NIFK NIP7 NKAP NMD3 NOB1 NOC4L NOL10 NOL6 NOP10 NOP16 NOP56 NOP58 NPLOC4 NRDE2 NRF1 NSA2 NSF NSL1 NSUN4 NUDT21 NUF2 NUP107 NUP133 NUP155 NUP160 NUP214 NUP85 NUP88 NUP93 NUTF2 NVL NXF1 OGT OPA1 ORC1 ORC6 OSGEP PABPN1 PAF1 PAFAH1B1 PAK1IP1 PCBP1 PCF11 PCID2 PCNA PDCD11 PDCD2 PDPK1 PDRG1 PELO PES1 PFDN2 PFDN6 PGS1 PHB1 PHB2 PHF5A PIK3CA PKM PKMYT1 PLK1 PLK4 PLRG1 PMF1 PMPCA PMPCB PNPT1 POLA2 POLD1 POLD2 POLD3 POLE2 POLR1B POLR1C POLR1F POLR2B POLR2C POLR2D POLR2F POLR2G POLR2H POLR2I POLR2K POLR2L POLR3A POLR3B POLR3F POLR3H POLR3K POP4 POP5 PPAN PPIL2 PPP1R7 PPP1R8 PPP2CA PPWD1 PRC1 PREB PRELID1 PRELID3B PRIM1 PRMT1 PRMT5 PRPF19 PRPF31 PRPF38A PRPF38B PRPF4 PRPF40A PRPF8 PSMA1 PSMA2 PSMA3 PSMA4 PSMA5 PSMA6 PSMA7 PSMB1 PSMB2 PSMB3 PSMB4 PSMB5 PSMB6 PSMB7 PSMC1 PSMC2 PSMC3 PSMC4 PSMC5 PSMC6 PSMD1 PSMD11 PSMD12 PSMD14 PSMD2 PSMD3 PSMD6 PSMD7 PSMG3 PSMG4 PTPMT1 PTPN23 PUF60 PWP2 QARS1 RABGGTB RACGAP1 RACK1 RAD1 RAD17 RAD21 RAD51 RAD51C RAE1 RAN RANGAP1 RBBP4 RBBP5 RBBP8 RBM14 RBM22 RBM25 RBM39 RBM8A RBMX RBX1 RCC1 RCL1 RFC2 RFC3 RFC4 RFC5 RFWD3 RINT1 RIOK2 RNF168 RNGTT RNMT RNPC3 ROMO1 RPA1 RPA2 RPA3 RPAIN RPAP1 RPF1 RPL10A RPL11 RPL12 RPL13 RPL14 RPL17 RPL18 RPL18A RPL19 RPL23 RPL24 RPL26 RPL27 RPL27A RPL3 RPL30 RPL31 RPL32 RPL36 RPL37A RPL38 RPL4 RPL5 RPL7 RPL7A RPL8 RPL9 RPLP0 RPLP1 RPN1 RPP21 RPP40 RPS11 RPS12 RPS13 RPS14 RPS15 RPS15A RPS16 RPS17 RPS18 RPS19 RPS20 RPS21 RPS23 RPS24 RPS25 RPS27A RPS28 RPS29 RPS3 RPS3A RPS4X RPS5 RPS6 RPS7 RPS8 RPS9 RPTOR RRM1 RRM2 RRP12 RRP9 RRS1 RSL1D1 RSL24D1 RTF2 RUVBL1 RUVBL2 SACM1L SAP18 SAP30BP SARS1 SARS2 SART3 SBDS SBNO1 SCFD1 SDAD1 SDE2 SDHA SEC13 SEC61A1 SEC61G SEM1 SENP6 SEPHS2 SETDB1 SF1 SF3A1 SF3A2 SF3A3 SF3B1 SF3B2 SF3B3 SF3B4 SF3B5 SF3B6 SFPQ SGO1 SHQ1 SIN3A SKA3 SKP1 SLC25A3 SLC35B1 SLC39A7 SLC7A6OS SLU7 SMC1A SMC2 SMC3 SMC4 SMG5 SMU1 SNAPC1 SNAPC2 SNAPC3 SNAPC4 SNAPC5 SNF8 SNRNP200 SNRNP25 SNRNP27 SNRNP35 SNRNP70 SNRPA1 SNRPB SNRPD1 SNRPD2 SNRPE SNRPF SNRPG SNU13 SNW1 SOD1 SON SPC24 SPC25 SPDL1 SPOUT1 SRBD1 SRFBP1 SRP14 SRP19 SRP54 SRP9 SRPRA SRSF1 SRSF10 SRSF11 SRSF2 SRSF3 SRSF7 SS18L2 SSU72 STX18 STX5 SUPT16H SUPT5H SUPT6H SUPV3L1 SYS1 TAF1A TAF1B TAF1C TAF6 TAF8 TANGO6 TARDBP TARS1 TBCA TBCB TBL3 TBP TCP1 TDP2 TFAM TFB2M TFIP11 THAP12 THG1L THOC2 THOC3 THOC5 TICRR TIMM23 TINF2 TIPARP TIPIN TMA16 TMEM258 TNPO3 TOMM40 TONSL TOP2A TOPBP1 TP53RK TPR TPT1 TPX2 TRAIP TRAPPC1 TRAPPC3 TRAPPC8 TRIAP1 TRIM8 TRMT112 TRNT1 TRRAP TSLIG1 TSR1 TSR2 TTC1 TTC27 TTI2 TTK TUBA1B TUBB TUBG1 TUBGCP3 TUBGCP4 TUBGCP5 TUT1 TXNL4A U2AF1 U2SURP UBA2 UBA52 UBE2I UBE2L3 UBE2M UBE2N UBL5 UBR4 UBTF UFD1 UPF1 UPF2 UQCRC2 URI1 URM1 UROD USP39 USP5 UTP15 UTP18 UTP20 UTP25 UTP3 UTP4 UTP6 UXT VARS1 VCP VIRMA VMP1 VPS25 VPS28 WARS1 WDHD1 WDR1 WDR12 WDR33 WDR43 WDR46 WDR5 WDR74 WDR75 WDR82 WEE1 XAB2 XPO1 XRCC5 XRCC6 YARS1 YARS2 YBX1 YJU2 YKT6 YRDC ZBTB11 ZBTB17 ZC3H8 ZMAT2 ZNF207 ZNF407 ZNHIT2

Column: CAS-116-2317-s002.xlsx-Table_S1_Gene_Effect-Unnamed_26
Genes (895): AAMP AARS1 ABCB7 ABCE1 ABT1 ACTL6A ACTR10 ADSL AFG2B AFG3L2 AHCTF1 AHCY AIRIM ALDOA ALG11 ALG13 ALG2 ALYREF ANAPC1 ANAPC10 ANAPC11 ANAPC15 ANAPC2 ANAPC4 ANAPC5 ANKLE2 AQR ARCN1 ARIH1 ARL2 ARMC7 ATIC ATP1A1 ATP1B3 ATP2A2 ATP6V0B ATP6V0C ATP6V0D1 ATP6V1A ATP6V1B2 ATP6V1E1 ATP6V1F ATR AURKA AURKB BANF1 BANP BCAS2 BIRC5 BMS1 BOP1 BPTF BRF1 BRF2 BRIX1 BUB1B BUB3 BUD31 BYSL CACTIN CARS1 CCNA2 CCNB1 CCND1 CCNH CCNK CCT2 CCT3 CCT4 CCT6A CCT7 CCT8 CDAN1 CDC123 CDC16 CDC20 CDC23 CDC27 CDC37 CDC42 CDC45 CDC5L CDC6 CDC7 CDC73 CDCA8 CDK1 CDK4 CDK7 CDK9 CDT1 CEBPZ CENATAC CENPC CENPK CENPN CENPP CENPW CEPT1 CFAP298 CHAF1B CHCHD4 CHD4 CHEK1 CHMP2A CHMP4B CHMP6 CHTF8 CIAO1 CIAO2B CIAO3 CKAP5 CLNS1A CLP1 CLTC COPA COPB1 COPB2 COPS2 COPS4 COPS5 COPZ1 COQ4 CPSF1 CPSF2 CPSF3 CPSF4 CRCP CRNKL1 CSE1L CSNK2B CSTF3 CTCF CTDP1 CTNNBL1 CTR9 CWC22 CYCS DAD1 DARS1 DAZAP1 DBF4 DBR1 DCTN5 DCTN6 DDB1 DDX10 DDX11 DDX18 DDX20 DDX21 DDX42 DDX47 DDX49 DDX54 DDX55 DDX56 DDX59 DENR DHDDS DHFR DHODH DHX15 DHX16 DHX33 DHX37 DHX8 DHX9 DIMT1 DKC1 DMAP1 DNAJC17 DNAJC9 DNM1L DNM2 DONSON DPAGT1 DPH3 DSN1 DTL DTYMK DUT DYNC1H1 DYNC1I2 DYNLRB1 EARS2 ECD ECT2 EEF2 EFTUD2 EIF1 EIF1AD EIF1AX EIF2B2 EIF2B3 EIF2B4 EIF2B5 EIF2S1 EIF2S2 EIF2S3 EIF3A EIF3B EIF3D EIF3E EIF3F EIF3G EIF3I EIF3M EIF4A1 EIF4A3 EIF4E EIF4G1 EIF5A EIF6 ELAC2 ELL ELOB ELP1 ELP2 ELP3 ELP5 EP400 EPC2 EPRS1 ERCC2 ERCC3 ERH ESPL1 ETF1 EWSR1 EXOSC2 EXOSC6 EXOSC8 FARS2 FARSB FAU FBXO5 FCF1 FDPS FDXR FEN1 FLI1 FOXD4 FTSJ3 GAPDH GARS1 GEMIN5 GEMIN6 GFER GGPS1 GGTLC2 GINS1 GINS2 GINS4 GLRX3 GMPS GNL2 GPN1 GPN2 GPS1 GPX4 GRPEL1 GSPT1 GTF2B GTF2E1 GTF2E2 GTF3C2 GTPBP4 GUK1 H2AC15 H2AZ1 H2BC11 H2BC4 H3-3A HARS1 HARS2 HAUS1 HAUS3 HAUS4 HAUS5 HAUS6 HCFC1 HDAC3 HEATR1 HINFP HMGCS1 HNRNPC HNRNPH1 HNRNPK HNRNPL HNRNPU HSPA9 HSPD1 HSPE1 HUWE1 HYOU1 IARS1 IARS2 IGBP1 IK ILF2 ILF3 IMP3 IMP4 INTS1 INTS11 INTS2 INTS3 INTS7 INTS8 INTS9 IPO11 IPO13 ISCU ISY1 KANSL1 KANSL2 KARS1 KAT8 KIF11 KIF18A KIF23 KIN KPNB1 KRI1 KRR1 KRTAP4-2 KRTAP5-7 LARS1 LARS2 LAS1L LONP1 LRR1 LSG1 LSM2 LSM3 LSM4 LSM5 LSM6 LSM7 LSM8 LTO1 LUC7L3 LYRM4 MAD2L1 MAK16 MARS1 MARS2 MASTL MAT2A MAX MCM2 MCM3 MCM3AP MCM4 MCM5 MCM6 MCM7 MDN1 MED11 MED14 MED20 MED22 MED28 MED30 MED31 MED4 MED6 METAP1 METTL16 MFAP1 MIOS MIS12 MIS18A MIS18BP1 MLST8 MMS19 MMS22L MPHOSPH10 MRPL10 MRPL18 MRPL21 MRPL23 MRPL34 MRPL38 MRPL39 MRPL43 MRPL57 MRPS11 MRPS14 MRPS21 MRPS23 MTBP MTOR MTPAP MTREX MYC MZT1 NAA10 NAA15 NAA50 NAE1 NAPA NARS1 NAT10 NCAPD2 NCAPG NCAPH NCBP1 NCBP2 NDC80 NEDD1 NEDD8 NELFB NFS1 NIFK NIP7 NMD3 NMNAT1 NOB1 NOC4L NOL10 NOL9 NOP16 NOP56 NOP58 NPLOC4 NR2C2AP NRDE2 NRF1 NSA2 NSF NSL1 NUBP1 NUDT21 NUF2 NUP133 NUP155 NUP160 NUP205 NUP43 NUP85 NUP88 NUP93 NUS1 NUTF2 NVL OGT OIP5 ORC6 OSGEP PABPC1 PABPN1 PAFAH1B1 PAK1IP1 PAM16 PCBP1 PCBP2 PCF11 PCID2 PCNA PDPK1 PDRG1 PELO PELP1 PFDN2 PFDN6 PGD PGK1 PHB1 PHB2 PHF5A PKM PKMYT1 PLK1 PLK4 PLRG1 PMPCA PMPCB PNPT1 POLA1 POLA2 POLD1 POLD2 POLD3 POLE POLE2 POLE3 POLR1A POLR1B POLR1C POLR1F POLR2B POLR2C POLR2D POLR2E POLR2F POLR2G POLR2H POLR2I POLR2K POLR2L POLR3A POLR3B POLR3C POLR3F POLR3H POLR3K POP1 POP4 POP5 PPA1 PPAN PPIL2 PPIL4 PPP1R11 PPP1R8 PPP2CA PPP4C PPWD1 PRC1 PREB PRELID1 PRELID3B PRIM1 PRMT1 PRMT5 PRPF19 PRPF31 PRPF38A PRPF38B PRPF4 PRPF40A PRPF6 PRPF8 PSMA1 PSMA2 PSMA3 PSMA4 PSMA5 PSMA6 PSMA7 PSMB1 PSMB2 PSMB3 PSMB4 PSMB5 PSMB6 PSMB7 PSMC1 PSMC2 PSMC3 PSMC4 PSMC5 PSMC6 PSMD11 PSMD12 PSMD14 PSMD2 PSMD3 PSMD6 PSMD7 PSMG4 PTCD3 PTPN23 PUF60 PWP2 PYROXD1 QARS1 RABGGTA RABGGTB RACGAP1 RACK1 RAD17 RAD21 RAD51 RAD9A RAE1 RAN RANGAP1 RARS2 RBBP4 RBBP5 RBBP6 RBM14 RBM17 RBM22 RBM25 RBM39 RBM8A RBMX RBX1 RCC1 RFC2 RFC3 RFC4 RFC5 RIOK1 RMP64 RNGTT RNPC3 RPA1 RPA2 RPA3 RPAIN RPAP1 RPE RPF1 RPF2 RPL10A RPL11 RPL12 RPL13 RPL14 RPL17 RPL18 RPL18A RPL19 RPL23 RPL24 RPL26 RPL27 RPL27A RPL3 RPL30 RPL31 RPL32 RPL35 RPL36 RPL37 RPL37A RPL38 RPL4 RPL5 RPL7 RPL7A RPL8 RPL9 RPLP0 RPLP1 RPLP2 RPP14 RPP21 RPP38 RPP40 RPS11 RPS12 RPS13 RPS14 RPS15 RPS15A RPS16 RPS17 RPS18 RPS19 RPS20 RPS21 RPS23 RPS24 RPS25 RPS27A RPS28 RPS29 RPS3 RPS3A RPS4X RPS5 RPS6 RPS7 RPS8 RPS9 RPTOR RRM1 RRM2 RRP12 RRS1 RSL1D1 RSL24D1 RTF2 RUVBL1 RUVBL2 SACM1L SAE1 SAP18 SAP30BP SARS1 SART3 SBNO1 SCAP SCFD1 SDAD1 SDE2 SDHC SEC13 SEC61A1 SEH1L SENP6 SEPHS2 SEPSECS SF1 SF3A1 SF3A2 SF3A3 SF3B1 SF3B2 SF3B3 SF3B4 SF3B5 SF3B6 SFPQ SIN3A SKP1 SLC25A26 SLC35B1 SLU7 SMC1A SMC2 SMC3 SMC4 SMNDC1 SMU1 SNAPC1 SNAPC2 SNAPC4 SNAPC5 SNF8 SNRNP200 SNRNP25 SNRNP27 SNRNP35 SNRNP40 SNRNP70 SNRPA1 SNRPB SNRPC SNRPD1 SNRPD2 SNRPE SNRPF SNRPG SNU13 SNW1 SOD1 SOD2 SON SPC24 SPC25 SPCS3 SPDL1 SPOUT1 SPRTN SRBD1 SRP19 SRP54 SRP68 SRSF1 SRSF11 SRSF2 SRSF3 SRSF7 SS18L2 SSRP1 SSU72 STN1 STX5 SUPT16H SUPT5H SUPT6H SYF2 SYMPK TAF1C TAF6 TAMM41 TANGO6 TARDBP TARS1 TARS2 TBCA TBCD TCP1 TEN1 TFRC THAP1 THOC2 THOC3 TICRR TIMELESS TIMM10 TINF2 TMA16 TNPO3 TOMM40 TONSL TOP2A TOP3A TOPBP1 TP53RK TPI1 TPR TPX2 TRAPPC1 TRAPPC3 TRAPPC8 TRIAP1 TRMT112 TRNT1 TRPM7 TRRAP TSG101 TSLIG1 TSR1 TSR2 TTC27 TTI1 TUBA1B TUBA1C TUBB TUBG1 TUBGCP3 TUBGCP4 TUBGCP5 TUT1 TWNK TXNL4A TXNRD1 TYMS U2AF1 U2AF2 U2SURP UBA1 UBA2 UBA52 UBE2C UBE2I UBE2L3 UBE2M UBE2N UBL5 UBR4 UBTF UFD1 UMPS UPF2 URB1 URI1 URM1 USP36 USP39 USP5 UTP15 UTP18 UTP20 UTP4 UTP6 VARS1 VCP VIRMA VMA22 VMP1 VPS25 VPS28 WARS1 WBP11 WDHD1 WDR12 WDR18 WDR24 WDR3 WDR33 WDR43 WDR5 WDR55 WDR74 WDR75 WDR77 WDR82 WEE1 XAB2 XPO1 XRCC2 XRCC5 XRCC6 XRN1 YARS1 YARS2 YBX1 YJU2 YKT6 YRDC ZBTB11 ZBTB35 ZMAT2 ZNF207 ZNHIT2 ZPR1

Column: CAS-116-2317-s002.xlsx-Table_S1_Gene_Effect-Unnamed_28
Genes (966): AAMP AARS1 AATF ABCB7 ABCE1 ABT1 ACSL3 ACTL6A ACTR10 ACTR1A ACTR6 AFG2A AFG2B AFG3L2 AIFM1 AIRIM AK6 ALDOA ALG1 ALG14 ALG2 ALYREF ANAPC1 ANAPC10 ANAPC11 ANAPC15 ANAPC5 ANKLE2 AQR ARF1 ARF4 ARIH1 ARL2 ARMC7 ATP2A2 ATP5F1A ATP5F1B ATP5F1C ATP5F1D ATP5MF ATP6V0C ATP6V0D1 ATP6V1A ATP6V1B2 ATP6V1E1 ATP6V1F ATR AURKA AURKB BANF1 BAP1 BCAS2 BIRC5 BOP1 BPTF BRF1 BRF2 BRIX1 BUB3 BUD23 BUD31 BYSL CARS1 CCNA2 CCND1 CCNH CCNK CCNL1 CCT2 CCT3 CCT4 CCT5 CCT6A CCT7 CCT8 CDAN1 CDC123 CDC16 CDC20 CDC23 CDC27 CDC37 CDC42 CDC45 CDC5L CDC6 CDC7 CDC73 CDCA8 CDIPT CDK1 CDK4 CDK7 CDK9 CDT1 CENATAC CENPA CENPK CENPN CENPW CFAP20 CFAP298 CHAF1B CHCHD4 CHEK1 CHERP CHMP2A CHMP3 CHMP4B CHMP6 CIAO1 CIAO2B CIAO3 CINP CKAP5 CLNS1A CLP1 CLTC COPA COPB1 COPB2 COPE COPG1 COPS2 COPS4 COPS5 COPS6 COPZ1 COX17 CPSF1 CPSF2 CPSF3 CPSF4 CPSF6 CRCP CRNKL1 CSE1L CSTF1 CTCF CTDP1 CTNNBL1 CTR9 CWC22 DAD1 DARS1 DBR1 DCTN4 DCTN5 DCTN6 DDB1 DDOST DDX10 DDX18 DDX20 DDX21 DDX27 DDX3X DDX41 DDX42 DDX47 DDX49 DDX51 DDX52 DDX54 DDX55 DDX56 DDX59 DENR DHDDS DHPS DHX15 DHX16 DHX33 DHX37 DHX8 DHX9 DIMT1 DIS3 DKC1 DMAP1 DNAAF10 DNAJA3 DNAJC17 DNAJC19 DNAJC8 DNAJC9 DONSON DPAGT1 DSN1 DTL DUT DYNC1H1 DYNC1I2 DYNLL1 DYNLRB1 ECD EEF1A1 EEF1G EEF2 EEFSEC EFTUD2 EIF1 EIF1AD EIF1AX EIF2B1 EIF2B2 EIF2B3 EIF2B4 EIF2B5 EIF2S1 EIF2S2 EIF2S3 EIF3A EIF3B EIF3D EIF3E EIF3F EIF3G EIF3I EIF4A1 EIF4A3 EIF4E EIF5 EIF5A EIF6 ELL ELOB ELP1 ELP5 ELP6 EPRS1 ERCC2 ERCC3 ERH ESPL1 ETF1 EWSR1 EXOSC2 EXOSC3 EXOSC4 EXOSC5 EXOSC6 EXOSC7 EXOSC8 FARSB FAU FBL FCF1 FCGR1A FDX2 FDXR FEN1 FIP1L1 FLI1 FNTA FXN GAPDH GARS1 GEMIN2 GEMIN4 GEMIN5 GEMIN6 GEMIN7 GEMIN8 GFER GGPS1 GGTLC2 GINS1 GINS2 GINS3 GINS4 GNB1L GNL2 GNL3 GPKOW GPN1 GPN2 GPS1 GPX4 GRPEL1 GSPT1 GTF2A2 GTF2B GTF2E1 GTF2H3 GTF2H4 GTF3A GTPBP4 GUK1 H2AC15 H2AC20 H2AZ1 H2BC11 H2BC15 H2BC4 H2BC6 H2BC9 HARS1 HAUS1 HAUS3 HAUS4 HAUS5 HAUS6 HAUS7 HCFC1 HEATR1 HINFP HJURP HNRNPH1 HNRNPK HNRNPL HNRNPU HSCB HSPA9 HSPD1 HSPE1 HYOU1 IARS1 IARS2 IGBP1 IGF1R IK ILF2 IMP4 INO80 INTS11 INTS3 INTS4 INTS5 INTS9 IPO11 IPO7 ISCU ISG20L2 ISY1 KANSL2 KANSL3 KARS1 KAT8 KIF11 KIF23 KIN KNL1 KPNB1 LARS1 LAS1L LCE2C LETM1 LIG1 LONP1 LRR1 LSM2 LSM3 LSM4 LSM5 LSM6 LSM7 LSM8 LTO1 LUC7L3 LYRM4 MAD2L1 MAD2L2 MAK16 MARS1 MASTL MAX MBTPS1 MCL1 MCM2 MCM3AP MCM4 MCM5 MCM7 MDN1 MED11 MED14 MED20 MED22 MED29 MED31 MED4 MED6 MEPCE METAP1 METTL16 METTL3 MFAP1 MFN2 MIOS MIS12 MIS18A MMS22L MRPS21 MT2A MTBP MTOR MTREX MYC MZT1 NAA10 NAA15 NAA20 NAA25 NAA50 NAPA NARS1 NAT10 NCAPD2 NCAPG NCAPG2 NCAPH NCAPH2 NCBP1 NCBP2 NDC80 NDOR1 NEDD1 NEDD8 NELFA NELFB NFS1 NIFK NIP7 NKAP NLE1 NMD3 NMT1 NOB1 NOC4L NOL10 NOL6 NOL9 NOP10 NOP14 NOP16 NOP56 NOP58 NOP9 NPLOC4 NPM1 NRDE2 NRF1 NSA2 NSF NSL1 NSMCE1 NSMCE3 NUBP1 NUBP2 NUDT21 NUF2 NUP155 NUP214 NUP43 NUP85 NUP88 NUP93 NUS1 NUTF2 NXT1 OGT OIP5 ORC1 ORC4 ORC6 OSGEP PABPC1 PABPN1 PAFAH1B1 PAK1IP1 PAM16 PAXBP1 PCBP1 PCBP2 PCF11 PCID2 PCNA PDAP1 PDCD11 PDCD2 PDRG1 PELP1 PES1 PFDN2 PFDN6 PGK1 PHB1 PHB2 PHF5A PITRM1 PKM PLK1 PLK4 PMF1 PMPCA PMPCB PNO1 PNPT1 POLA1 POLA2 POLD1 POLD2 POLD3 POLE POLE2 POLR1A POLR1B POLR1C POLR1F POLR2B POLR2C POLR2D POLR2F POLR2G POLR2H POLR2I POLR2L POLR3A POLR3B POLR3C POLR3F POLR3H POLR3K POMP POP1 POP4 POP5 PPA1 PPAN PPIL1 PPIL2 PPP1R10 PPP1R11 PPP1R7 PPP1R8 PPP4C PPWD1 PRC1 PREB PRELID1 PRELID3B PRIM1 PRMT1 PRMT5 PRPF19 PRPF31 PRPF38A PRPF38B PRPF4 PRPF40A PRPF8 PSMA1 PSMA2 PSMA3 PSMA4 PSMA5 PSMA6 PSMA7 PSMB1 PSMB2 PSMB3 PSMB4 PSMB5 PSMB7 PSMC2 PSMC3 PSMC4 PSMC5 PSMC6 PSMD11 PSMD12 PSMD14 PSMD3 PSMD4 PSMD6 PSMD7 PSMG2 PSMG3 PSMG4 PSTK PTPA PUF60 PWP2 QARS1 RABGGTA RABGGTB RACGAP1 RACK1 RAD17 RAD21 RAD51 RAD51B RAD51C RAD51D RAD9A RAE1 RAN RANGAP1 RBBP4 RBBP5 RBM14 RBM22 RBM25 RBM39 RBM8A RBMX RBMXL1 RBX1 RCC1 RCL1 RFC2 RFC3 RFC4 RFC5 RFT1 RHEB RINT1 RIOK1 RIOK2 RMP64 RNF113A RNF168 RNF20 RNGTT RNMT RNPC3 RNPS1 ROMO1 RPA1 RPA2 RPA3 RPAP1 RPF2 RPL10A RPL11 RPL12 RPL13 RPL13A RPL14 RPL15 RPL17 RPL18A RPL19 RPL21 RPL23 RPL23A RPL24 RPL26 RPL27 RPL27A RPL3 RPL30 RPL31 RPL32 RPL35 RPL35A RPL36 RPL36A RPL37 RPL37A RPL38 RPL4 RPL5 RPL6 RPL7 RPL7A RPL7L1 RPL8 RPL9 RPLP0 RPLP1 RPN1 RPP14 RPP21 RPP38 RPP40 RPS10 RPS11 RPS12 RPS13 RPS14 RPS15 RPS15A RPS16 RPS17 RPS18 RPS19 RPS2 RPS20 RPS21 RPS23 RPS24 RPS25 RPS27A RPS28 RPS29 RPS3 RPS3A RPS4X RPS5 RPS6 RPS7 RPS8 RPS9 RPSA RPTOR RRM1 RRM2 RRN3 RRP12 RRP15 RRP9 RRS1 RSL1D1 RSL24D1 RTCB RTEL1 RTF2 RUVBL1 RUVBL2 SACM1L SAE1 SAP18 SAP30BP SARS1 SART3 SASS6 SBDS SBNO1 SCAP SCFD1 SDAD1 SDE2 SEC13 SEC61A1 SEC61G SEH1L SENP6 SEPHS2 SEPSECS SETD1A SF1 SF3A1 SF3A2 SF3A3 SF3B1 SF3B2 SF3B3 SF3B4 SF3B5 SF3B6 SFPQ SFSWAP SHQ1 SIN3A SKP1 SLC35B1 SLC7A6OS SLU7 SMC1A SMC2 SMC3 SMC6 SMG5 SMU1 SNAPC1 SNAPC2 SNAPC3 SNAPC4 SNAPC5 SNF8 SNRNP200 SNRNP25 SNRNP35 SNRNP40 SNRPA1 SNRPB SNRPC SNRPD1 SNRPD2 SNRPD3 SNRPE SNRPF SNRPG SNU13 SNW1 SOD1 SOD2 SPC24 SPC25 SPCS2 SPCS3 SPDL1 SPOUT1 SRBD1 SRCAP SRP19 SRP54 SRP72 SRP9 SRPRB SRSF1 SRSF10 SRSF11 SRSF2 SRSF3 SRSF7 SS18L2 SSU72 STAG1 STX18 STX5 SUMO2 SUPT16H SUPT5H SUPT6H SYS1 TAF1B TAF1C TAF6 TAMM41 TANGO6 TARS1 TBCA TBCB TBCD TBL3 TBP TCP1 TELO2 TFIP11 THAP1 THAP11 THG1L THOC1 THOC2 THOC3 THOC5 THOC7 TICRR TIMELESS TIMM10 TIMM13 TIMM17A TIMM22 TIMM29 TIMM9 TINF2 TNPO3 TOMM22 TOMM40 TONSL TOP1 TOP2A TOP3A TOPBP1 TP53RK TPI1 TPR TPRKB TPT1 TPX2 TRA2B TRAIP TRAPPC1 TRAPPC3 TRAPPC8 TRIAP1 TRMT112 TRNT1 TRRAP TSEN2 TSEN54 TSLIG1 TSR1 TSR2 TTC1 TTC27 TTI1 TUBA1B TUBB TUBD1 TUBG1 TUBGCP2 TUBGCP3 TUBGCP4 TUBGCP5 TUBGCP6 TUT1 TXN TXNL4A TXNL4B TXNRD1 U2AF1 U2AF2 U2SURP UBA1 UBA2 UBA3 UBA52 UBE2I UBE2M UBE2N UBL5 UBTF UFD1 UPF2 URI1 UROD USP36 USP39 USP5 USP7 USPL1 UTP15 UTP20 UTP25 UTP4 UTP6 UXT VARS1 VCP VIRMA VMP1 VPS25 VPS28 WARS1 WDHD1 WDR1 WDR12 WDR18 WDR24 WDR3 WDR33 WDR36 WDR43 WDR46 WDR5 WDR55 WDR59 WDR70 WDR74 WDR75 WDR77 WDR82 WEE1 XAB2 XPO1 XRCC2 XRCC3 XRCC5 XRCC6 XRN1 XRN2 YAE1 YARS1 YARS2 YBX1 YEATS4 YJU2 YKT6 ZBTB11 ZBTB35 ZMAT2 ZNHIT2

Column: CAS-116-2317-s002.xlsx-Table_S1_Gene_Effect-Unnamed_30
Genes (873): AAMP AARS1 ABCB7 ABCE1 ABT1 ACTL6A ACTR10 ACTR2 ADAMTSL4 ADSL AFG2B AFG3L2 AHCTF1 AIRIM AKIRIN2 ALDOA ALG1 ALG11 ALG14 ALG2 ANAPC1 ANAPC11 ANAPC4 ANAPC5 ANKLE2 AQR ARCN1 ARIH1 ARL2 ARMC7 ATP1A1 ATP2A2 ATP5F1A ATP5F1D ATP5MF ATP6V0C ATP6V0D1 ATP6V1A ATP6V1B2 ATP6V1C1 ATP6V1E1 ATP6V1F ATP6V1H ATR AURKB BANF1 BCAS2 BCLAF1 BIRC5 BRF1 BRF2 BRIX1 BTF3 BUB3 BUD23 BUD31 BYSL CAPZB CARS1 CCNH CCNK CCT2 CCT3 CCT4 CCT6A CCT8 CDAN1 CDC123 CDC16 CDC20 CDC23 CDC37 CDC45 CDC5L CDC6 CDC7 CDIPT CDK1 CDK7 CDK9 CENPA CENPK CENPL CENPT CENPW CFAP298 CFL1 CHAF1B CHCHD4 CHEK1 CHERP CHMP2A CHMP4B CHMP6 CHTF8 CIAO1 CIAO2B CIAO3 CINP CKAP5 CLNS1A CLP1 CLTC CNOT3 COG3 COPA COPB1 COPB2 COPE COPG1 COPS2 COPS4 COPS5 COPS6 COPS8 COPZ1 COX7B CPSF1 CPSF2 CPSF3 CPSF4 CRCP CRNKL1 CSTF1 CTCF CTDP1 CTNNBL1 CTU2 CWC22 DAD1 DAP3 DARS1 DBF4 DBR1 DCLRE1B DCTN6 DDB1 DDOST DDX10 DDX18 DDX20 DDX3X DDX41 DDX47 DDX49 DDX51 DDX54 DDX55 DDX56 DDX59 DDX6 DHDDS DHPS DHX15 DHX33 DHX37 DHX8 DHX9 DIMT1 DKC1 DMAP1 DNAJA3 DNAJC19 DNLZ DNM1L DONSON DPAGT1 DPH3 DTL DTYMK DUT DYNC1H1 DYNC1I2 DYNLRB1 EAPP ECD EEF1A1 EEF2 EEFSEC EFTUD2 EIF1AX EIF2B2 EIF2B4 EIF2S3 EIF3A EIF3B EIF3D EIF3E EIF3F EIF3G EIF3H EIF3I EIF4A3 EIF4E EIF5 EIF5A EIF6 ELAC2 ELL ELOB ELOC ELP1 ELP3 ELP5 ELP6 EMC3 EMC7 EPRS1 ERCC2 ERCC3 ERH ESPL1 ETF1 EWSR1 EXOSC2 EXOSC4 EXOSC6 EXOSC7 FAM133B FARSA FARSB FAU FBL FECH FEN1 FIP1L1 FSAF1 GAPDH GARS1 GEMIN4 GEMIN5 GEMIN6 GEMIN7 GGPS1 GINS1 GINS2 GINS4 GLRX3 GNB1L GPKOW GPN2 GPS1 GPX4 GSPT1 GTF2A2 GTF2B GTF2E2 GTF2H3 GTF3C1 GTF3C2 GTF3C5 GTPBP4 GUK1 H2AC15 H2AZ1 H2BC11 H2BC4 HARS1 HAUS1 HAUS4 HAUS5 HAUS6 HAUS7 HCFC1 HEATR1 HINFP HJURP HMGCS1 HNRNPH1 HNRNPK HNRNPL HNRNPU HSCB HSPA9 HSPD1 HSPE1 HYOU1 IARS1 IARS2 IGBP1 ILF2 ILF3 IMP3 INCENP INO80 INTS11 INTS2 INTS3 INTS4 INTS5 INTS6 INTS8 IPO11 ISCA2 ISCU ISY1 KANSL2 KANSL3 KARS1 KAT8 KIDINS220 KIF11 KIF18A KIF23 KPNB1 KRR1 LARP1 LARS1 LARS2 LAS1L LCE2C LETM1 LONP1 LRR1 LSM2 LSM3 LSM4 LSM5 LSM7 LSM8 LTO1 LUC7L3 LYRM4 MAD2L1 MAD2L2 MAGOH MAGOHB MAK16 MARS1 MARS2 MASTL MAT2A MBTPS1 MCL1 MCM2 MCM3 MCM3AP MCM4 MCM5 MCM7 MDN1 MED11 MED17 MED20 MED22 MED30 MED31 MED6 MED8 METAP1 METTL16 MFAP1 MFN2 MMS19 MMS22L MRPL38 MRPL44 MRPL45 MRPL47 MRPL57 MRPS14 MRPS16 MRPS21 MRPS22 MRPS5 MTBP MTOR MTREX MYC MZT1 NAA50 NACA NAPA NARS1 NAT10 NCAPD2 NCAPG NCAPH NCBP1 NCBP2 NDC80 NDOR1 NDUFAB1 NEDD1 NEDD8 NELFB NFS1 NIFK NIP7 NMT1 NOB1 NOC4L NOL10 NOL7 NOL8 NOL9 NOP10 NOP16 NOP2 NOP56 NOP58 NPAT NPLOC4 NSF NSL1 NSMCE3 NUDT21 NUF2 NUP107 NUP133 NUP205 NUP214 NUP43 NUP85 NUP88 NUP93 NUTF2 NVL OGT OIP5 ORC6 OSGEP PABPC1 PABPN1 PAFAH1B1 PAK1IP1 PAM16 PARS2 PCBP1 PCBP2 PCID2 PCNA PDAP1 PDCD11 PDRG1 PFDN6 PGK1 PGS1 PHAX PHB1 PHB2 PHF5A PKM PKMYT1 PLK1 PLK4 PMF1 PMPCB PNN PNO1 PNPT1 POLA1 POLA2 POLD1 POLD3 POLE POLE2 POLG POLR1C POLR1F POLR2B POLR2C POLR2D POLR2E POLR2F POLR2G POLR2H POLR2I POLR2L POLR3A POLR3B POLR3C POLR3D POLR3F POLR3H POLR3K POP1 POP4 POP5 POP7 PPIL1 PPIL2 PPP1R8 PPP2CA PPP4C PPWD1 PRC1 PREB PRELID1 PRELID3B PRIM1 PRMT1 PRMT5 PRORP PRPF19 PRPF31 PRPF38A PRPF38B PRPF4 PRPF6 PRPF8 PSMA2 PSMA3 PSMA4 PSMA5 PSMA6 PSMA7 PSMB1 PSMB2 PSMB3 PSMB4 PSMB5 PSMB6 PSMC1 PSMC2 PSMC3 PSMC6 PSMD11 PSMD12 PSMD3 PSMD4 PSMD6 PSMD7 PSMG3 PSMG4 PSTK PTCD3 PTPMT1 PTPN23 PUF60 PWP2 QARS1 RABGGTA RABGGTB RACK1 RAD1 RAD17 RAD51 RAD9A RAN RANGAP1 RBBP4 RBBP5 RBBP6 RBM17 RBM22 RBM39 RBM8A RBMX RBX1 RCC1 RCL1 RFC2 RFC3 RFC5 RFT1 RINT1 RIOK1 RMP64 RNGTT RNPC3 ROMO1 RPA1 RPA2 RPA3 RPAIN RPAP1 RPAP2 RPF1 RPF2 RPL10A RPL11 RPL12 RPL13 RPL13A RPL14 RPL15 RPL17 RPL18 RPL18A RPL19 RPL21 RPL23 RPL23A RPL24 RPL26 RPL27 RPL27A RPL3 RPL30 RPL31 RPL32 RPL35 RPL35A RPL36 RPL36A RPL37 RPL37A RPL38 RPL4 RPL5 RPL6 RPL7 RPL7A RPL7L1 RPL8 RPLP0 RPLP1 RPLP2 RPN1 RPP21 RPP30 RPS10 RPS11 RPS12 RPS13 RPS14 RPS15 RPS15A RPS16 RPS18 RPS19 RPS2 RPS20 RPS21 RPS23 RPS24 RPS25 RPS27A RPS29 RPS3 RPS4X RPS5 RPS6 RPS7 RPS8 RPS9 RPSA RPTOR RRM1 RRM2 RRN3 RRP12 RRP9 RSL1D1 RTF2 RUVBL1 RUVBL2 SACM1L SAE1 SAP18 SAP30BP SARS1 SART1 SART3 SBNO1 SCAP SCFD1 SDE2 SEC13 SEC61A1 SEH1L SEM1 SENP6 SEPSECS SF1 SF3A1 SF3A2 SF3A3 SF3B2 SF3B3 SF3B4 SF3B5 SF3B6 SFPQ SKIC8 SKP1 SLC35B1 SLC39A7 SLC7A6OS SLU7 SMARCB1 SMC1A SMC2 SMC3 SMC4 SMC6 SMG5 SMG6 SMG7 SMU1 SNAPC1 SNAPC2 SNAPC3 SNAPC5 SNF8 SNRNP200 SNRNP25 SNRNP40 SNRNP70 SNRPA1 SNRPB SNRPC SNRPD1 SNRPD3 SNRPF SNU13 SNW1 SOD1 SOD2 SPC24 SPC25 SPCS3 SPDL1 SPOUT1 SRBD1 SRCAP SRP19 SRP54 SRP72 SRPRB SRRT SRSF1 SRSF11 SRSF2 SRSF3 SRSF7 SS18L2 SSRP1 SSU72 STX5 SUMO2 SUPT16H SUPT6H SUPV3L1 SUZ12 SYMPK SYS1 TACC3 TAF1B TAF1C TAF6 TAF7 TAF8 TAMM41 TANGO6 TARDBP TARS1 TBCA TBCB TBCD TBL3 TCP1 TELO2 TFIP11 THAP1 THG1L THOC2 THOC3 TICRR TIMELESS TIMM10 TIMM13 TIMM44 TIMM9 TINF2 TMEM258 TNPO3 TOE1 TOMM22 TOMM40 TONSL TOP1 TOP2A TOP3A TOPBP1 TP53RK TPI1 TPR TPT1 TPX2 TRAIP TRAPPC1 TRIAP1 TRMT112 TRNT1 TSG101 TSLIG1 TSR1 TSR2 TTC1 TTC27 TTI1 TTI2 TUBA1B TUBB TUBG1 TUBGCP2 TUBGCP4 TUBGCP5 TUFM TUT1 TWNK TXN TXNL4A TXNL4B U2AF1 U2AF2 U2SURP UBA1 UBA2 UBA52 UBE2I UBE2M UBE2N UBL5 UBTF UFD1 UPF2 URI1 USP36 USP5 UTP15 UTP18 UTP20 UTP4 VARS1 VARS2 VCP VIRMA VMA22 VMP1 VPS25 VPS28 VRK1 WARS1 WBP11 WDHD1 WDR12 WDR18 WDR3 WDR33 WDR36 WDR43 WDR5 WDR55 WDR70 WDR73 WDR74 WDR75 WDR77 WDR82 WEE1 WTAP XAB2 XPO1 XPR1 XRCC5 XRCC6 XRN1 XRN2 YAE1 YARS1 YARS2 YEATS4 YJU2 YRDC YY1 ZBTB11 ZBTB35 ZMAT5 ZNHIT2 ZPR1
